Source: Rummagene, which extracts columns of genes from supplementary tables. Genes are given as human symbols even where the study used another organism, and not in the table's order.

Genes (65): DENND1B, ARAP2, RDX, SLC41A2, ABRAXAS2, GNPTAB, MGAT4A, CCDC88A, KCTD12, TPMT, PLAA, NCOA7, FEZ2, NRAS, SLC25A24, TNFAIP8, ELOVL7, SFT2D2, VRK2, MTHFD2, OTUD1, TMEM9B, CTNNB1, SLFN11, DNAJB4, AKAP7, ARHGAP12, ERAP1, ANO6, IDH1, FMNL2, CERS6, RPS6KC1, RAB12, RIC1, LACC1, GOLGA4, GASK1B, DNAJC13, CD2AP, BLZF1, ITGAV, CEP68, SNX2, FSD1L, PGAP1, IL18, ZNRF2, OTUD4, TMX1, C5orf15, SLC30A1, EEIG2, GPD2, C6orf120, C3orf38, LRP12, CREBL2, BMPR2, FYTTD1, DIAPH2, CCNJ, NRIP1, B3GNT2, FAM135A
Column: 41590_2019_347_MOESM3_ESM.xlsx-ENSG_IDs-mac4_n; 41590_2019_347_MOESM3_ESM.xlsx-Gene_symbols-mac4_n

Genes (242): OLIG2, CCL13, ACOT11, S1PR1, ITGA2B, ZNF597, KCTD15, RAB44, EFR3B, RD3, MGME1, P2RY2, CCL23, TRIM36, ACSM1, AURKA, PHETA1, TMEM273, WNT5B, IL5RA, GFOD1, FAAH, DACH1, SLC4A3, SEMA4C, AKAP12, PEX11G, PRSS21, CD209, EPN2, ARSB, PAPSS1, PTGS1, CD69, LONRF2, ANKRD55, ABCC1, CEBPE, KIAA1755, GFRA2, FAM124B, PTGER3, SLC16A14, SVIP, ASPNAT, BAHCC1, IL17RB, SHISAL2A, WNT5A, TMCC2, TEC, GATA2, SFPQ, FCER1A, CDK15, GSTM2, HYAL3, ITM2A, ZSCAN9, CD1B, SLC47A1, COLGALT2, CCR3, HES6, THBS4, PPP1R14A, PACSIN1, SLC24A3, RTL10, SCUBE1, KCNH2, IL34, TATDN2, CD276, KHDRBS3, PTCRA, RNASE2, GAS2, MRC1, MAP1A, TMEM248, HRH4, SLC7A8, SF3A3, FBP1, AP3M2, TMIGD3, DNASE1L3, CYP4F12, COX19, SLC18A2, TPSAB1, TNIK, PTPRS, TGM2, SLC45A3, AOC1, FFAR3, RIMKLA, BIK, CD101, SIAH2, NTRK1, SUSD1, GALNT6, VSTM1, GSE1, CTNS, ACACB, WFIKKN1, TNFRSF12A, BCL9, LGALS12, GCSAML, HDC, HIC1, ZNF3, LRRC17, CCND2, SPINT2, CAT, AJAP1, NTAN1, IL4, GPR42, CCDC170, OLFM2, IL33R, KCNJ8, ARL4C, SVOPL, SLC35E1, MTFR1L, CENPV, PRKAB1, IGFBP6, CLC, OLIG1, CST1, ALOX15, QPRT, SMPD3, PIP5K1B, STAC, PRR5L, SYNE1, GFI1B, IGLON5, ADORA2B, ITLN1, PLAAT5, INPP1, XXYLT1, SUOX, ZNF44, TIAM2, C15orf61, SPATA9, TNNT1, GNA15, KCNK10, REXO5, PTGDR2, ABTB2, CD244, SOCS2, MYH3, CD1A, PMP22, MROH7, CISH, ENPP3, CLEC4G, CAMK1, ADARB1, SURF6, RAMP1, GATA1, CPLX2, PDGFD, ASIC3, MS4A2, SORD, ITGB1BP2, MINAR1, TTC7B, FCGR2B, ACSM3, ANKRD6, CPA3, MYB, PYROXD2, SNTB1, NKD1, AZIN2, GIPR, RPS6KA2, ATG16L1, MYCT1, MMP10, ADI1, CCL24, PDE4D, TFF3, XK, CCL17, ADAMTS14, IL13, CYSLTR2, CACNG6, CACNG8, PDE4A, PAQR7, TOGARAM2, SURF4, MARCHF3, GGT5, SPNS3, ZNF34, CYP7B1, SLCO4C1, SSBP3, IL3RA, SMAD7, TRPC6, TSPAN18, SRGAP3, PAFAH2, SLC29A1, PRSS33, KCNK6, POSTN, RNASE3, BNC2, MFSD6L, IL5, IQSEC2, TAL1, SIGLEC8, FETUB, SLC25A20, AK2
Column: 41590_2019_347_MOESM3_ESM.xlsx-ENSG_IDs-eos1_n

Genes (194): H1-10, ZPR1, PAN2, AEBP1, CNR2, KCTD10, SCPEP1, RETREG3, EIF2B1, NAA80, EBP, GSTP1, HEMK1, PDCL3, TMEM147, MADD, EFTUD2, RUNX3, ATG101, SLC27A3, ZNF511, SERPINF2, BCL7B, ZFPM1, NOMO1, ARMH1, PYCR2, CD151, CLCF1, PYGB, RCC2, PGP, TMED3, PIH1D1, MRPL40, HNRNPAB, SUSD3, ELP5, METTL17, POLR2L, ARIH2, IL2RA, CAPN10, ABCB8, SMPD4, SNU13, CHST14, BTBD6, DEPDC5, TP53I13, AP2M1, RRP7A, SLC7A6OS, MRPL20, CDK5RAP1, PIEZO1, PMPCA, PXMP4, NDUFB8, DDX24, INPP5B, TBCD, CCAR2, SEMA7A, MAGED2, ATN1, RANGRF, MIER2, PAK1IP1, MGAT4B, MZT2B, HDAC6, BRD9, ZBTB42, SPINDOC, NOL7, SRI, VTI1B, MOGS, PATZ1, SMG6, SMARCA4, ESYT1, THYN1, TIPE1, ZCCHC17, NUP93, ANKMY1, FLNB, LSG1, ZBTB7A, CEP85, ZNF469, PIK3R6, ASCC2, ATP8B2, GPX7, PTMS, ILKAP, RING1, KCTD11, POLR3C, RUSC1, LAIR1, MDC1, GGT7, ITGB7, ZNF589, KANSL2, ASB2, GSDMB, TSEN54, SELENOW, MUS81, BAHD1, ITM2C, KCTD5, PPP2R5B, SERPINF1, ARHGAP33, LSM4, CYP2S1, SELENON, HDAC1, GPAA1, NRROS, NDUFA6, PIN1, LIG3, SCMH1, DDA1, TCF7, ACOT7, COMMD7, TMX2, HSF1, GSTM4, TMEM229B, EXD3, ATPAF2, RASAL3, LYL1, RAI1, NME4, NT5DC2, FTSJ1, ACAA2, CARD9, SLC1A5, ZCCHC3, FMNL3, REEP4, ADGRG5, HEATR6, UBE2D4, WIZ, EIF2B5, FNDC10, BCOR, YIF1B, CTIF, DAZAP1, COXFA4, C6orf47, BUD23, RMND5B, AACS, TOR4A, FAM234A, NTMT1, ZBTB4, DHCR7, PSMC5, RPN2, CS, ATAD3A, CSRP1, CRY2, RBM14, MLEC, GPI, ZNF358, GPN2, ZDHHC4, SLC35B1, TOE1, ACP5, TXNRD2, CCDC12, TOX2, STK32C, DOK2, FASN, SPN
Column: 41590_2019_347_MOESM3_ESM.xlsx-ENSG_IDs-eos2_n

Genes (69): BPIFB1, PPM1L, TSPAN1, CYP2F1, TMEM181, PATJ, TBX1, TLE1, SLC5A5, ACKR2, CD24, FARP1, CD9, GALNT12, AKR1C3, PRR15, PTGFRN, CHPF, GPR153, SBDS, ARHGAP10, CDH26, HOMER2, KRT8, IKZF2, HAS3, PLPP1, DQX1, CAPN9, CYP2A6, ALDH3A2, TTC39A, ITSN1, VTCN1, PCSK6, AGR2, ITGA6, LOXL4, PDXDC1, PDK4, CRACR2B, PHEX, MUC5AC, MAOB, CKB, RHOBTB3, CCL26, YES1, FGFR2, ADGRG1, TSPAN8, ASRGL1, CDC14B, CST2, ABO, EPAS1, TRPV6, CREB3L1, PTHLH, C9orf152, CFI, NTRK2, UAP1, BACE2, FXYD3, NDFIP2, ETFDH, ARHGEF17, MAOA
Column: 41590_2019_347_MOESM3_ESM.xlsx-ENSG_IDs-eos3_n; 41590_2019_347_MOESM3_ESM.xlsx-Gene_symbols-eos3_n

Genes (62): TMEM216, XKR8, FHL3, HIRA, TRABD, KIF21B, RFLNB, HAGH, SGSM2, ZNF362, ACADVL, ASB6, PHKG2, MYO15B, MAPKAPK3, PPP2R3B, FAM110A, ATP6V0A1, KMT5A, DGKD, SEPTIN5, NRDE2, STK11IP, CD300LB, RHBDD2, RAB40C, BSDC1, CLN3, C2CD2L, ATP2A3, RAB11FIP4, SLC38A12, MARCKSL1, MC1R, DVL3, NAA60, DAPK2, SYTL1, DAGLB, FAM229A, SRRT, LFNG, RNF216, PNPLA6, USP20, PRKCZ, ANAPC15, MRTFA, SNAI3, RASSF1, OXER1, PTPN7, SMPDL3B, HNRNPA0, CHST13, FHOD1, CCND3, HMG20B, SSH3, ARRDC1, GSN, CD300LF
Column: 41590_2019_347_MOESM3_ESM.xlsx-ENSG_IDs-eos4_n

Genes (59): USP47, CCDC66, CD200R1, SLC4A8, HDAC8, PPARA, SFXN1, GPR82, RAB4A, LRIG1, PDE8A, RBMX, SWAP70, RAD18, PTPN22, TSTD2, ATL2, GCNT2, GPD1L, RNF168, GOLIM4, CNKSR2, FUBP1, DPY19L1, AP4B1, ENOSF1, MSI2, MCPH1, MAP4K5, ANKMY2, SEPTIN11, SLFN13, MBTPS1, ZSCAN29, ABHD15, HYCC1, STARD4, ATP6V0A2, COG2, ATXN10, DMAC2L, TMEM50B, SLC7A6, ALG2, GALNT10, ZNF792, SNX5, GPR34, ENTPD5, TGFBRAP1, ARHGEF6, ZMYND11, ZNF528, TEX30, MMD, AIMP1, FANCF, PKD2, EEF2K
Column: 41590_2019_347_MOESM3_ESM.xlsx-ENSG_IDs-eos5_n

Genes (228): PLLP, SYBU, NTS, PIGR, LIFR, DLG5, GCLC, PRDX1, PIAS3, DCBLD2, PRKAA2, ZNF664, CROT, SLC44A3, C1S, SPARCL1, KIAA1191, SHROOM3, PLEKHA7, GRTP1, CEP126, STEAP2, WFS1, CCK, CRISPLD1, ATP1B1, PPIC, ENAH, LIMA1, PIR, AQP3, BTC, AXIN2, SLC15A2, MET, AHCYL2, STS, KCNS3, HDGFL3, MLPH, MIMS2, IQCK, PCLO, LAMC1, ASAP3, TACC2, NTN1, ERN2, PLPP2, IRX5, CLDN1, CHST9, CADPS2, SYTL5, PTPRZ1, TMEM213, DLG3, PKP2, SYT8, SCGB2A1, PBX1, S100A13, ALCAM, NEO1, ARHGEF28, EPHX1, LOX, HMGCS2, SH3D19, EFNA5, GPD1L, GALNT12, CAVIN2, CYP2A13, RBMS2, OVOL2, DHCR24, CYP26A1, AKR1C3, SDC4, SGMS2, PITPNM3, FUT2, GLCE, EPS8, TFCP2L1, ZBTB7C, C2CD2, SLITRK6, ASS1, VANGL2, CLIP4, TSPAN1, VWA5A, TSHZ2, KITLG, SIX2, TC2N, FZD6, PCDH7, SEPTIN10, PTPRF, ME3, DSTN, STXBP1, PHKA1, FAM107A, MAL2, NYNRIN, ALDH3A2, DDAH1, CP, KIAA2012, PRKAR2B, CTTN, KIAA1671, PRRG1, RAPH1, UGDH, RAB23, EFEMP1, LIMCH1, EPAS1, NHSL1, IL17RC, SPAG16, EPCAM, SLC16A9, CKMT1B, RHPN2, SASH1, CATSPERB, FXYD3, RNF152, BTBD3, ATRN, SIX3, TNFRSF21, PRPSAP1, CCDC190, AHNAK, SIX4, LRP11, SOX13, ADRB1, DLG2, MTSS2, C9orf152, RBPMS, KIF13B, CLOCK, TRIM7, PLEKHS1, CAV2, ANK3, LRIG3, ADH1C, LAPTM4B, CLIC6, BMAL2, PIK3R3, COBL, MATN2, TNFRSF19, DOCK1, APOD, PRSS23, CSRP2, TSKU, ABCA13, PRSS12, FZD4, ICMT, EVA1C, PODXL, LDLRAP1, EGFR, ARHGAP21, CHL1, GFPT1, LARP1B, GRHL2, APBB2, UNC5B, PLEKHA1, MOCOS, SOCS6, ERLEC1, KANK2, PHYHD1, ADH7, CCDC80, UNC13B, ERBB2, BMP1, BCAS1, MUC1, ZSWIM5, SCIN, FOXA1, NHSL3, SUSD4, GNAI1, TCIM, AGR2, FKBP14, FAM114A1, KIF21A, KIAA1549, DAG1, EPB41L1, CYP2J2, RANBP17, RBFOX2, NFIB, NAA20, SIX1, NQO1, EYA1, ITGB6, SLC2A10, PLEKHH2, RNF207, STATH, PTN, SP8, CLDN12, EPB41L4A
Column: 41590_2019_347_MOESM3_ESM.xlsx-ENSG_IDs-epi1_n

Genes (1039): TLCD4, MAGEF1, DUOXA2, PRSS8, NOS3, HPGD, SCEL, NMU, TC2N, SDC4, FMO2, F3, BAMBI, MAP3K4, CYP27C1, RFK, PTPN14, CIT, CD24, CARD14, ABHD11, SRPX2, CGNL1, ZBTB7C, GALNT1, CTNND1, FBXO32, TSPAN15, TTC9, SYBU, TRPV3, GIPC1, CLCN3, NTN1, PPP2R3A, EPHX3, NOTCH3, CYP2E1, MUC1, LIMCH1, SLC44A3, AVPI1, NQO1, BMP2, ARHGAP5, MCC, GRHL3, CAPN14, SERINC2, HAS2, CAMK2N1, SP8, AHNAK2, WFS1, RDH13, OTUD7B, KRT16, PSORS1C2, SCNN1A, PLA2G4D, RBPMS, ANKRD65, SFN, CA8, PRSS3, SCNN1B, RAB17, CREB3L1, PRSS27, MSMB, NEDD4L, SLC4A11, YAE1, NHERF2, ICMT, ATP10B, CEACAM6, SPRR2D, CLDN7, ODAPH, KIAA1217, DSC3, ZDHHC9, PPP1R13L, GPRC5C, DENND2C, RPTN, ALDH1L1, MYO1D, CARHSP1, CDC14B, RNF207, RASSF10, TACC2, CNOT12, BNIPL, SYTL4, LY6K, ARHGAP23, STXBP1, KRT24, SLC52A3, SERPINB2, PHLDB3, GDA, SETD7, CDCP1, PPIC, ADGRG1, CD9, ALOX12, LRATD1, H2BC8, PGCKA1, CLDN1, PRSS22, TMPRSS4, SEC14L2, ADRB1, CDKN2B, ERBB2, CAMSAP3, TEAD1, SERTAD4, ST14, SUCLA2, CNNM1, MCU, IRS1, TSKU, VASN, EPS8L1, NFIB, DUOX2, LY6D, KRT6B, CTSV, BCAT1, SIX2, EPS8, NDFIP2, BARX2, RHOD, TIMP3, DDR1, PLXNB2, CHL1, TNFRSF21, ABHD17C, DAB2IP, REPS1, TM4SF1, IL38, NR2F2, KCTD3, ADGRL2, BDKRB1, PLEKHA1, CADPS2, TMPRSS11B, LDLRAP1, CAPN2, S100A16, DSP, ZNF750, BMAL2, SLC44A4, SLC15A1, LZTS3, TOB1, MAGI3, SLC25A23, FERMT1, LAD1, P3H2, RHBDF1, IKZF2, ATP6V0A4, RAPH1, SLC34A2, CXADR, EFNA1, KLF8, RASSF6, GTF2IRD1, DUSP14, TMEM178B, ABHD17B, ARFGEF3, PARD6B, DKK1, CRB3, PLEKHH2, CNN3, AKR1B10, SOCS6, ATG9B, SYT7, RHPN2, C6orf132, MYH14, NPAS2, SGMS2, LYPD3, RND3, RAB11FIP5, MPZL2, SACK1A, B3GALT5, DEFB4A, MLPH, STRIP2, FER1L6, SH3RF2, CST6, MEIS1, RIMS1, KCNK1, KIAA1549, IL17RC, VSIG10L, NINL, ZNRF1, PERP, EPN3, GULP1, LARP1B, GPR37, PTPRF, TENT5B, RND1, LAMA4, TSPAN5, FZD10, CATSPERB, DSTN, EGLN3, INPP4B, ZNF365, A4GALT, SNX33, RBMS2, PPP2R2C, FUT1, MUCL1, PGLYRP3, DOCK1, PKP1, WWC1, SACK1D, CDYL, ESAM, CIBAR1, EEF1A2, CLPX, CDSN, EMP1, ARHGEF37, LPCAT4, KCNS3, SH2D1B, LGALS9B, MECOM, CHMP4C, TREX2, RECQL5, FAM3D, SIX1, SMIM5, HS3ST1, ESYT2, RARG, RHCG, IYD, WNT2B, CRCT1, UGDH, FBLIM1, PORCN, GLI3, MUC15, C15orf62, CTTN, FAM222A, OVOL2, VWA1, ADAMTS9, LMO7, SH3D19, RNASE7, SPRY4, JUP, PAX9, AGAP1, KDF1, A2ML1, BOK, SOX4, KIF13B, SNX21, GALNT12, GDF15, RAET1G, FUT3, GCNT3, EMP2, SUN1, NDRG2, PLPP1, CRNN, SHISA2, LNX2, CAV2, FNBP1L, CCN2, EPHB3, ID1, PDLIM4, PHKA1, SPRR1B, CLOCK, SPAG1, MYORG, PITX1, EPS8L2, MAL, TRAF4, EFS, SLC1A1, ITGB4, ZNF664, SLC22A23, RAB23, VWA5A, C2CD2, ZNF219, ME1, ZSWIM5, POU2F3, RAB25, KIF21A, CYSRT1, ACACA, CCDC85C, CCN1, TMEM132A, VLDLR, PCDH19, BPGM, GABRQ, TMCO4, SLC35A3, WASL, CTH, GAN, GNG4, IRX3, KRT18, TRIM7, C3orf52, NECTIN4, CTTNBP2NL, PALLD, RAB27B, BICDL2, ZNF562, CLDN4, FUT6, KLF5, SLC6A14, HAP1, TULP4, PTN, GPR87, ITGB8, OVOL1, MIEF2, SASH1, GADD45A, EGFR, TPRG1, VWF, EXPH5, USP54, CACHD1, S100A2, DLG3, AJUBA, FSTL1, ABLIM2, STS, TMC5, LAMC2, ETV4, ZNF398, PTPN3, EXOC6B, PLCD3, MB, PLA2R1, SLC25A3, POF1B, SACK1F, CSNK1E, ELF5, PCYOX1, ZNF212, CMTM4, SRD5A3, PTK6, ATP6V1C2, PTPRH, CCK, BCAP29, IVL, CLDN12, LYPD2, MDFI, ADGRF1, SERPINB13, HR, CDKN2A, PC, SOX9, RNF152, CROT, IL22RA1, NAA20, SPECC1, GPC1, ATP13A5, ADCY6, PRXL2A, ASS1, FHL2, DHX35, C6orf15, AFDN, ENTPD3, UBE2G1, CTPS2, ERRFI1, STATH, LCE3D, JRK, SUSD4, LAPTM4B, IQCK, LIPH, PBX1, LSR, B3GNT3, SLC7A2, KRTDAP, ATG14, CLCA4, CEP170B, RNF222, CYP2C18, C1orf226, NCKAP1, STAP2, DST, DUSP5, OSBP2, RLIG1, EPHA2, ABCD3, NUAK1, ADAMTS1, NIBAN2, C1orf116, PGAP4, ECM1, ATOSA, SLC60A1, PITPNM3, DOCK9, PLEKHH3, SEPTIN8, SPIRE2, CACNB1, NDRG4, TMPRSS11E, S100A14, SPIRE1, ERLN, GABRP, TNFRSF19, IL20RB, ANKRD36C, ZFYVE9, MXRA5, PRR15L, C1S, FAT1, TMEM80, SCNN1D, TSPAN3, DENND2B, GPR153, OLFM1, SPRR2A, RRAS2, DCBLD2, TMEM54, FLNC, SMIM31, PACSIN3, ZSCAN31, BACE2, SLC35C1, ARL4D, DKK4, RANBP17, IRF6, SOX13, BDH1, SOWAHB, ASRGL1, SDR16C5, SH3PXD2A, SPRR3, KLK11, ETNK2, TPBG, ACE2, PPP1R13B, H2AC25, TRIM2, GPRC5A, TRIM17, FGFR3, SBDS, DLG1, HOPX, NYNRIN, SREK1IP1, VGLL1, SPRR1A, CHAC1, MARVELD2, KRT10, SLC5A8, EVA1C, PTPRU, FOXQ1, PIAS3, LRAT, GNG12, MPRIP, ID4, FXYD3, SPARCL1, GALNT5, SAMD12, CNKSR3, TMC1, ABHD12B, TMPRSS11F, AKAP9, MTAP, REXO2, TRIM16, RARB, HOOK1, TMEM238L, ATP8B1, HLCS, AGR2, BNC1, PIP, DSEL, PEX13, GAREM1, NIPAL1, ANXA9, TACSTD2, TFAP2A, PROM2, FMO3, GGH, SLC13A4, KIAA1671, RNF223, MEX3D, ZNF326, DSG2, PPFIBP1, SERPINB3, RNF170, ATP2A2, COBL, RBFOX2, EPB41L5, CCNC, ATP1B1, AKR1C2, KRT7, TFCP2L1, PALS1, AMOTL2, GRAMD2B, RNF39, WNT9A, SLC28A3, SIX4, ALDH3A1, CMAS, SEPTIN10, ITGA2, SOWAHC, FAM110C, H1-0, PDZD2, MYO5B, CALML5, LAMC1, USP53, LCN2, OSBPL3, WEE1, XDH, GPT2, TEAD3, ZNF433, AZGP1, SDR9C7, FOXG1, KITLG, SH3RF1, MUC20, SLC16A9, SPRR2B, RAI14, CELSR2, CP, SULT2B1, ADGRG6, NCCRP1, UNC5B, NET1, CTNNBIP1, ASAP2, KLK12, TANC1, NTN4, ABLIM1, GOLM1, SPTSSA, ELF3, ARHGAP21, SBSN, GRB7, FUT2, ANO1, ABCA12, DLG5, YOD1, GNAI1, GJB3, TPD52L1, SLC15A2, KRT13, TMPRSS2, FOXE1, SPINT1, TMEM40, KANK2, DHX32, ZNF185, BAIAP2L1, LANCL3, LNX1, MYO1B, ALDH1A3, TCIM, BAIAP2, ITGB6, RHBDL2, TNK1, SCNN1G, PROSER2, PRRG2, TTC22, SDC1, GLCE, WWTR1, BMP3, PAWR, ATG4A, CLIC6, KIAA1191, KRT8, TJP2, SLC6A9, KPNA7, FBLN1, SOX2, CDH3, CNFN, DLX3, RARRES2, LRRC8E, MACO1, AHNAK, KRT17, SHANK3, KRT80, ENAH, LRP11, TGFB2, LRRC8A, PRRG1, ATRN, NIPAL3, PCLO, CNGA1, BEAN1, RORA, MARVELD3, SPTBN2, PPP1R14C, CLDN23, SLC26A9, PLS3, ARHGEF12, ANKRD13C, HSPB8, SRGAP1, VANGL2, PSCA, RASAL2, SOX15, CDKN2AIP, YPEL4, FAM221A, PMEL, ITGB5, CDC50B, TUSC1, SEMA5A, FAM180A, SPIN4, OSMR, CAPN8, B3GNT7, MET, YES1, NHSL3, SLURP1, SH3BP4, GJB5, HRH1, KLK10, TRNP1, MISP, TMEM45B, PLA2G2F, PLEKHA5, PARD3, BCR, GPRC5B, AK3, CAPN5, ITPKC, GRHL1, CKMT1B, ATP9A, SERPINB5, TMEM79, ETFDH, DHRS9, RIPOR3, HS6ST2, AMOTL1, KCTD11, PLEKHF1, IGFBP3, TTC39A, WNT7B, PDK4, DUOX1, SLC20A2, AGFG2, ZNF503, AQP5, TRIM47, EFNA5, CLDN17, ADIRF, STYK1, LCE3E, LIMA1, GMDS, PPL, VSIG2, PIK3R3, MUC21, CGN, GABRE, DAG1, ERBB3, FLG, S100A13, ALDH1A1, ADCY9, PTPRK, ATP13A4, S100A3, RANBP9, KRT15, CALML3, RASAL1, MAGI1, ANO8, CCND1, AOPEP, MATN2, SERPINE2, LRRC1, EPAS1, BSPRY, MAP3K9, C19orf33, STEAP1, TINAGL1, MYZAP, PADI1, EVPL, EPB41L4B, SPINK5, SMTN, PHACTR4, ARHGEF4, KCNJ18, ESRP1, BDKRB2, PRSS12, IL36RN, LYNX1, ARG2, CRYM, VSIG10, UNC13B, CNKSR1, H2AJ, GNE, CITED2, TSPAN1, ASPG, MAL2, SP6, ELOVL4, UACA, CDH24, MIER3, SERPINB7, ANGPTL2, PDZK1IP1, INAVA, CIMAP2, PGM3, UPK1B, TJP1, SH2D4A, KRT5, PITX2, MBNL2, KRT78, SEMA3F, HEPHL1, CCDC190, CDC42BPB, PLEKHA7, EEIG1, SPNS2, CRIM1, PLS1, PODXL, INO80C, RASEF, TMEM41A, SIX3, KRT4, PATJ, EYA2, KCND3, TIAM1, PNMA1, DUOXA1, FOXC1, SMAGP, ADH7, PKP2, PAX6, CALB1, GPX2, INSR, APP, CXCL6, HOMER2, FBXL2, ZG16B, LGALS7B, LRATD2, RELN, SACK1E, TSPAN6, MYO5C, CYP4X1, MMP15, SPINK7, FRK, OCLN, PTPN13, CCDC120, MUC4, ARHGAP32, CDH1, CERS3, ZBTB38, MAB21L4, TJP3, EPB41L1, ANXA2, CCDC80, EHF, PRKAA2, TNFAIP1, TMPRSS11D, TFAP2C, CDS1, MYEOV, TMEM184A, ABCB9, ESRP2, BMP1, EFNB2, ALDH3B2, PKP3, PHLDA1, ALCAM, YPEL2, GFPT1, ZDHHC13, ABCA13, GGT6, CDC42EP1, GALNT18, ATMIN, RIPK4, PHLDA3, AIF1L, SACK1H, BCAR1, CBLC, NTHL1, PDP1, MYO6, TTYH1, ACP7, CLIC3, MAOA, LLGL2, RALA, PLAT, CXCL17, BTRC, NR3C2, YAP1, ITSN1, MACC1, GRIP1, ABLIM3, CEACAM5, HECTD1, GRHL2, TMED3, FZD7, FA2H, STON2, NSDHL, NTS, FBXO2, MTUS1, NXN, IRX5, ANXA1, INA, PCDH1, TRIM29, AQP3, GRPEL2, TNFRSF11A, TMPRSS13, NHSL1, SH3BGRL2, GPSM2, CPM, COL6A6, LDAF1, WFDC2, SDCBP2, CPA4, KRT19, FBXW10B, CLIP4, SOX7, EPHX1, SYTL5, ACAD8, GJB4, PRSS23, PLPP2, GSPT1, SORBS2, HSD17B2, BCL2L15, FOXA1, TMPRSS11A, ALS2CL, BCAS1, KRT6A, C1orf210, MEIS2, THRB, GRTP1, RDH10, PLLP, CRYBG2, LURAP1L, PRPSAP1, PLCE1, NR2F6, SACK1B, ARHGEF16, DMKN, MID2
Column: 41590_2019_347_MOESM3_ESM.xlsx-ENSG_IDs-squa1_n

Genes (520): NOP9, HGH1, ALKBH4, RNF26, ANAPC2, CLUH, NUDCD3, AIRIM, CES2, ADAM19, ZNF707, NDUFA10, TUFM, MRPL43, ZFTA, AP5S1, YIF1A, LRRC45, SAMD10, DPH7, PPFIBP2, TOMM40, NCOA5, ZNF282, DUS1L, SMARCB1, APEH, SHISA8, LTO1, ALG1, GOLGA3, LETM1, MROH1, VPS51, PCYT2, MRPL49, MAP3K10, SNAP47, YIPF2, RELL2, CPSF1, POLL, MAP2K5, KLHDC4, POLD1, INPPL1, THOC3, L3MBTL2, PHETA2, TMEM201, COMTD1, HSPG2, WRAP53, GMPPA, FOXRED1, TRIM41, RUSF1, FCSK, RNF220, SAPCD2, KDM8, SLC25A45, FBLN2, KHSRP, AAAS, WRNIP1, ADGRL1, TMEM120B, PYGO2, OGG1, FADS2, NELFA, TMEM129, POU6F1, ZNF786, CRAMP1, PARP2, AP1G2, TUT1, AGBL5, QSOX2, PWWP3A, FIZ1, SH2B1, SNTA1, MAGED1, CC2D1A, MECR, DELE1, KLC2, SPHK2, ENDOG, MXD4, CCDC51, SUV39H1, PDHA1, EME2, EIPR1, IBA57, MED22, TFR2, MED10, UCKL1, FHIP2B, MAMDC4, RABL6, FTSJ3, ENTREP3, RANBP10, ZNF671, FANCG, DOLPP1, JAG2, TBC1D13, ATXN7L2, CACTIN, COG8, FBXL19, ANKS3, NFATC2, VPS52, RTN4IP1, SPPL2B, HAGHL, SLC27A4, ZNF598, SMARCC2, GATD1, IFT27, SPRYD4, NACC1, PIGO, DIS3L2, ARMC6, CXXC1, ERCC2, NCAPD2, DECR2, SYVN1, MTA2, TELO2, TTLL12, EVI5L, QTRT1, BYSL, PROB1, MTA1, TMC6, INTS9, PACS2, SAMD1, BCS1L, MED9, VARS2, LMNTD2, SUFU, FASTKD4, LZTR1, TAF1C, SLC25A29, PELP1, PALD1, TRMU, ACADS, WDR46, MCM3AP, TIMM29, WDR5, SARS1, TRUB2, UCK2, ZNF580, TMC8, WDR6, TRIM32, SYMPK, SPATC1L, RNF214, PRR22, TEDC1, FLAD1, LUC7L, UNC45A, GRAMD4, CENPO, MRM2, ZIK1, ZNF777, AP4M1, DOLK, PNPLA7, ORMDL3, SLX4, SUPV3L1, MCM7, AAMP, RPIA, FASTK, MLYCD, ABHD8, FAM43A, HDHD3, GDF11, ZNF579, PEX39, TYW1, COPS7B, ARHGAP22, ZNF256, CIAPIN1, SCRN2, ZNF324B, ING5, GTPBP3, LANCL2, CCDC86, MBD3, DCAKD, SLC33A2, DPM2, NAGPA, NECAB3, CRELD1, SLC9A5, MIGA2, HARS1, POLR3H, UBTF, PIGS, SLC16A13, LTK, ACTR5, ADAT3, SETD1A, CENPT, HNRNPA1L2, EBNA1BP2, ANO9, DUS2, NOC2L, DLST, NELFB, TMEM102, MATCAP1, MATK, MVK, FKRP, TBC1D24, CCDC137, NUP85, SPACA9, NCBP2AS2, SEC31B, TAMALIN, POLE, ARFIP2, SPSB2, SOX12, C12orf43, CIAO3, LMCD1, VPS25, FANCE, AP1B1, NOL9, EHMT2, FADS3, PPP1R3F, RITA1, CCDC127, XYLT2, IZUMO4, RPAIN, PLEC, CPSF4, TMEM94, ZNF48, NFATC2IP, KLHDC3, DMAP1, DDX56, ZFYVE19, MGAT3, EHMT1, PEX14, CENPB, D2HGDH, TAB1, ITFG2, NDUFS8, TAF6, PTPN18, ZFP41, TMEM214, CAPN15, LTBP3, FOXK2, TUBG1, PCYOX1L, KLHL17, HTR3A, ISOC2, MEN1, DERL3, ZDHHC8, SYNGR1, DDOST, NUDT17, ABCF2, DDX19A, LRRC47, MAST2, HSPBP1, DPP9, NF2, ZNF444, MMS19, OBSCN, SLC25A22, MCCC1, FSCN1, PDK2, DFFB, EHD3, PYCR1, UBQLN4, ENTR1, NEURL4, OGFOD3, DEXI, CDAN1, ZNF337, PCID2, SNX17, SLC52A2, RNF215, PGAP3, PREB, KCNC3, POMT1, SLC2A11, ZSCAN22, GTPBP6, AHCY, ZNF530, SGSM3, JMJD8, TMEM8B, PCED1A, CPXM1, PTDSS2, ZNF517, ACSF2, ORC1, ACBD4, DNAJC17, CNTROB, PLD4, PRDX2, WDR59, NELFCD, P2RX5, FBXL6, FN3KRP, SLC2A8, KCNC4, DGCR8, ECHDC2, PFAS, SCAMP5, ZMYND19, SEPHS1, KLHL22, FDPS, C6orf136, AARS2, CIB2, ZNF343, ZMIZ2, ZNF76, CRIP1, ACSF3, MTG1, SDK2, CD1C, BLOC1S4, P3H1, ACCS, PEX10, ACSS1, IRF2BP1, C1orf159, ANKRD54, TMEM203, ARMC5, RNF121, NSMF, ZNF71, HYI, CHD1L, VPS33B, GNAO1, ARHGEF19, CAPN12, THOC6, HINFP, B3GALT6, PEMT, LRRC14, MRPS26, ZNF428, MTERF4, ECI1, IFRD2, HRAS, PRDM11, DMPK, CDK10, ANGPTL6, PCBP4, PLCH2, ZNF768, POLRMT, DCAF4, SELENOH, TIMM22, B4GALT7, CHID1, PPP6R1, SHMT1, MAGEH1, RECQL4, PPRC1, PKD1, S1PR2, DRG2, PPP1R16A, ANKRD39, PRMT7, TNPO2, PRR12, SPOUT1, COQ6, RPS6KA4, SLC29A2, POLA1, DBP, OXLD1, RAD51D, LLGL1, COG7, COQ10A, LRFN4, ZNF609, WDR24, CEP250, JMJD4, PPP2R5D, TPCN1, C8orf82, DDX28, PIDD1, SMYD5, UBL4A, FAHD2A, EBF4, RAD54L2, KRI1, WNT10B, ADCK5, RHEX, BLCAP, POP7, PPP1R37, ZNF500, AP2A2, NOP16, IDUA, NUMA1, COG1, LMF1, ANAPC5, ZNF526, ANKRD16, IL11RA, SIGMAR1, CNPPD1, BRPF1, THOP1, DCTN5, BRF1, LTBP4, CFAP410, TUBGCP6, PPIL2, TRIM65, LAS1L, FAM78A, TACO1, NR4A1, ELP2, GCDH, DDX51, FGFRL1, ULK3, SIMC1, CHMP7, EDC3, ATAD3B, PFKM, ZNHIT2, DMWD, EIF2B4, SLC25A35, GPS1, ZBTB40, FBXW9, ENGASE, OSBPL7, CCL22
Column: 41590_2019_347_MOESM3_ESM.xlsx-ENSG_IDs-m1_n

Genes (508): DARS2, CENPC, ZBTB41, CNOT11, PUS10, AKAP5, TMEM128, NOL8, MAF, NCOA3, SGPP1, ABCB10, AGL, DCAF16, TRAK2, ACADSB, TOP2B, SCAI, TRMT6, DNAL1, CASK, TRIM52, TBC1D32, NAPEPLD, ZNF28, ARMCX5, ZNF529, TTC21B, RAD1, LUC7L3, ST13, ZNF225, CSE1L, PIAS2, PPHLN1, ANAPC4, ZNF561, NDUFC2, ANKRD26, CEPT1, HACE1, TFB2M, ZNF253, KIAA1586, ZNF181, ANLN, DGKH, PKIB, ZNF624, RABL3, SLC30A4, RMP64, LMO4, ATP10D, FDXACB1, ZNF432, DNAJC24, DBR1, BIVM, LCMT2, UTP15, HECTD2, CMPK1, ZNF614, GPAM, MAGOHB, ANKRD46, GLMN, FBXO45, ZKSCAN8, MSANTD2, PABIR1, ABCC4, B4GALT6, MTREX, RIC8B, DCLRE1C, TMEM200A, SYNCRIP, SMIM15, MSH3, API5, CRYBG3, NUP133, SESN1, DDX55, AP3M1, PTPN11, PRPF39, AP4E1, ZFP69, B3GLCT, HNRNPDL, RASSF8, SPICE1, ZNF234, FAN1, ZNF681, EEA1, SMARCE1, LRRC40, PCM1, IER3IP1, MZT1, RYK, DTD2, ETAA1, DDX20, MBTPS2, PIGN, TMEM267, TRMT13, LONP2, PTPDC1, AQR, HAUS6, PYROXD1, SLC39A10, ATP8B4, PIBF1, AHI1, RFC3, ZBTB33, ATE1, DUSP12, ZNF791, OBI1, TRUB1, SETD6, PTER, CA13, KRR1, NDUFAF5, MTBP, EHBP1, METTL2A, ZNF383, ENC1, GNPDA2, SP4, RBM3, KNTC1, PAXIP1, SRP72, UTP23, USP48, CBR4, RUFY2, HSF2, TAF1D, PCBD2, DENND4C, ZNF354B, DCK, NUP35, UHRF2, ACVR2A, NUP107, ZMYM1, ZNF248, IGIP, KAT6B, RFXAP, DYNC2LI1, ZNF69, NXPE3, INTS2, IDE, DERA, KLHL20, CSNK2A1, SRSF6, RFC4, ZNF45, BPNT2, ZFP1, ZNF670, XPO7, NADK2, ZNF184, TM7SF3, RSRC1, GLT8D1, GTPBP8, MTMR9, SMAD5, TTC39B, ALDH6A1, CSPP1, FASTKD1, CNTRL, SLC18B1, CDK6, ZNF682, PRKAB2, CLASP2, ZNF678, DTWD2, ZGRF1, MAN1A2, PIGH, CCDC18, FAM169A, RMDN1, DCUN1D4, TADA1, SLC35G1, SSX2IP, ITGA4, FANCM, COG6, BBS7, IFT74, ADAM28, RNF14, CEP57, ZNF780B, CCNG1, ZNF83, CCAR1, LSM11, COG5, TAF3, PANK3, ZKSCAN3, HACD2, PABIR2, KPNA5, BRMS1L, GOLGA8B, TRMT11, NAA30, ZNF761, CEP78, TMEM68, ZNF780A, SHQ1, SLC38A9, PPP1R8, ZNF134, TASOR, TFCP2, CARNMT1, ZNF418, C9orf85, CEP41, ALG11, RNF6, FBXW11, TUBE1, MIGA1, CREBZF, SGO2, ZNF440, GABPB2, ZNF320, SLC26A2, LMLN, GTPBP10, EID1, NT5DC1, ZNF558, DCTN6, NUDT4, METTL15, PARG, MRPS10, DPY19L4, ZNF790, YEATS4, HIBCH, NEK4, BMI1, DTWD1, TARDBP, NAE1, SLC5A3, ZMYM6, NUDT19, SOCS5, IPO7, FBXO22, CASD1, ZNF680, MMUT, KLHL42, UFL1, MRPL42, THUMPD1, NCAPD3, MAPKAPK5, GOPC, IFT81, PSMD5, QSER1, ZNF829, NUS1, ZNF585A, GNPAT, ZC3H14, CEP295, PHKB, PURA, RBM41, AHR, ZNF449, EID2, SYPL1, NMT2, ZNF141, CASP6, ZNF300, MTERF3, VPS13A, ZNF567, ZNF280C, CUL4A, KRIT1, ELP1, RPAP2, ZNF605, LRRCC1, ZNF548, MCFD2, LACTB2, MINPP1, KIF3A, MTX3, RTTN, TMX3, GFM1, ZNF92, KIF2A, BTBD1, CHML, MAPDA, MTIF2, CUL5, PIGM, SLC33A1, HSPA4, ZNF879, SUV39H2, CPSF6, FRA10AC1, XPOT, ZNF765, ALKBH8, ZNF224, SLC10A7, EXTL2, TTF2, OXNAD1, ZNF25, UQCC6, FBXO5, POC5, SLC25A17, PHTF2, SLC2A13, BMPR1A, CLINT1, HNRNPR, NUP155, MSMO1, ASTE1, ZNF461, ZNF268, EED, LRRC8D, PAQR3, SLC9A7, FIGNL1, TOGARAM1, TRIM13, TAF11, MAPK9, NLK, PTPN4, GFM2, PDIK1L, FASTKD3, SINHCAF, CTPS1, PRKRA, PARPBP, ZNF35, SRFBP1, L3MBTL3, NUBPL, TSN, TPP2, N4BP2, PPWD1, CRYZL1, YTHDF2, ZNF543, NIPSNAP2, PIP4K2A, RBAK, NEK1, PDE12, WDR7, MMS22L, ORMDL1, PGM2L1, SMC5, C15orf40, OFD1, ZNF568, KCTD6, L2HGDH, VKORC1L1, WDR5B, NDUFA5, RCN2, UTP14C, WRN, OPA1, ATAD5, TCEA1, ZNF639, ZNF227, SLC25A36, MSANTD4, TAF5, STRADB, ACTR6, CCDC14, NDUFAF6, CALM1, MBLAC2, TMEM209, RALGPS2, COPG2, MEX3C, DUS4L, SRR, PMPCB, ANKRD27, TMEM161B, IMPACT, ZNF75D, NAA35, ZNF569, ZNF195, TMTC3, TEX9, CEP192, TAF9B, ZNF813, FANCC, NUP54, PEX2, TUBD1, RNF125, TM2D1, GSTCD, MIS12, CIP2A, MPHOSPH6, GAR1, PIKFYVE, ZNF675, TASP1, PLPP6, ZNF33B, DMTF1, ZNF75A, MSH6, TYW5, PSMD10, ZNF451, MAP4K3, ATG4C, CAMSAP2, RAB2B, NR2C1, CEP15, ALAD, DYRK2, ALG10B, NUDT21, TBCCD1, PLPP5, ZNF816, SNRPA1, CYP2U1, TSPYL1, GTF2H3, NHLRC2, WWP1, ZNF468, FAM133B, CILK1, NCAPG2, PIGW, ALG10, PIK3R1, CEP57L1, TRMT61B, C18orf54, PGRMC1, MTERF1, RINT1, ZNF280D, MAP10, CCDC91
Column: 41590_2019_347_MOESM3_ESM.xlsx-ENSG_IDs-m2_n

Genes (495): SARAF, TRPM6, DUSP11, ZC3H13, WDR48, BRWD1, ZDHHC17, ZYG11B, EIF4EBP2, DDX5, GDAP2, SNRK, INO80D, JADE1, SLC22A15, SPRY3, MANBA, RELCH, CRNKL1, ADNP, ABHD18, ENTPD1, SEC61A2, KDM5B, KIAA0586, DCUN1D1, PPIP5K2, MAPK1, ANKRD44, SLC35E3, XPR1, DCP2, ARHGAP19, PIGX, PRKAR1A, MAP7, MEGF9, SLBP, TNKS, CBL, EP300, EXOC8, ZNF354A, PPP4R3A, FOXJ3, MON2, THAP1, LY75, GPAT3, PNISR, CDKL5, ITGA1, KCNE3, HS2ST1, MTFR2, METTL4, USP8, INTS8, DPY19L3, FAM174A, ANKRD49, GIT2, RNF139, USP34, FHIP2A, POC1B, EMB, CAP1, CACNB4, WASHC4, ARGLU1, PPP2R5A, FAR1, ACTR2, CBLL1, WNK1, SNX13, LPGAT1, ACOX1, C8orf88, PWWP2A, STRN, TOPORS, MED13L, CCPG1, FGL2, ZNF81, DHTKD1, ATF7IP, ZBTB44, SPRTN, SPOP, TAOK3, METTL25, SNAP23, SENP7, TRIM24, CLASP1, OGFRL1, BMP2K, MAP3K1, CYBRD1, CEP135, KLHL28, HERPUD2, SLC46A3, SCAF8, BTBD10, ZNF486, SAXO6, DCAF4L1, HELZ, TTC17, KLF3, FRYL, PIK3CA, PDS5B, NEK7, FAR2, MKRN1, CD46, WDR47, NCOA4, PUM2, RSBN1L, SNTB2, ELMOD2, PRPF38B, CDC14A, MOB4, RBL2, NSUN7, APH1B, BPTF, BRAP, MARCHF7, MIA2, TXNIP, TMX4, KLHL12, TGOLN2, ABHD3, RAB11FIP1, KAT2B, LCLAT1, RNF20, WDR82, KIF27, PPP1R3D, TMLHE, SLMAP, PPP4R3B, REV3L, SENP2, KLHL15, BLTP1, IQGAP2, CELF2, PCF11, ST8SIA4, STK38L, TCP11L2, PPTC7, RRM2B, BCLAF3, CUL3, MTMR10, AMD1, LYPLAL1, PIK3R4, SOS2, CEP43, GAPVD1, IFNAR2, FOXO3, ERVK3-1, ZNF611, TMOD2, CEMIP2, ZMYM5, GAB1, KLHL8, ITPR2, RPS6KA3, ZNF493, GOLGB1, CASP8, PCMTD2, LRRFIP1, UBR3, TRDMT1, RASA2, PRR14L, APC, ZNF217, ZNF701, PPP3CA, PRKAA1, ZNF808, ASB8, PPP6C, SPG11, PXK, SLAIN2, PRUNE1, SEPTIN7, SLC37A3, HMGCR, BICRAL, ARID4A, MBTD1, KLF7, TAOK1, KMT5B, IKBIP, STAMBP, HIPK1, RC3H1, ZBTB37, CTBP2, DPP8, RCOR1, STK26, RBBP5, KDM1B, TAB3, AGO4, RAPGEF2, GMCL1, ZC3H6, H2AZ1, DYNC1LI2, PGM2, SMAD2, CRLF3, RPRD1A, PSIP1, PHF3, DDX59, CAB39, TMEM170B, ZNF18, CCDC186, FAM91A1, VPS41, ATP7A, PLCL2, SCRN3, HEBP2, UBE4A, ATM, APPBP2, PJA2, DOCK11, PRDM10, ANKRD13A, PDZD8, SSH1, ZNF33A, TRIM23, ANAPC13, SPTLC1, ATRX, CDC123, PKN2, PIK3CG, CCDC125, HP1BP3, ASH1L, CXorf38, TP53INP1, CBX1, CD302, ZNF587, PTAR1, ZNF700, ZMYM2, IFT88, SPDYA, MTMR1, SON, ANGPT1, PPP1R12A, CYSLTR1, KIF1B, ZRANB1, FAM13B, CLIP1, ARFGEF1, USF3, GRAMD1C, MYO5A, YY1, FBXO11, PRKDC, RAB18, MPC2, DNA2, PRPF18, F2RL1, PHIP, TM6SF1, HMGB1, OMA1, HECW2, RALGAPB, BMAL1, ODR4, UBXN7, TOR1AIP2, DICER1, RPAP3, ASXL2, YWHAB, PPT1, MED13, ZBTB18, KBTBD7, NUP153, NR3C1, PHF20L1, EPM2AIP1, VCF1, AP3B1, HORMAD1, RNF111, APPL2, NAA50, EVI5, PURB, NHS, CEP85L, AHCYL1, PTBP3, INTS6, LPIN2, PDCD4, PCMTD1, RFX3, RSPRY1, NUDT5, ZFC3H1, PDE3B, BKGD, MFAP3, CDK12, ZKSCAN1, PBLD, TRIQK, MSL2, DYNC1LI1, KDM7A, CYRIA, ADD3, MDM2, MYSM1, STX7, MIB1, NIN, POU2F1, HACD4, PDE4B, EPC2, BAZ2B, BRD10, PFKFB2, AHCTF1, SLC40A1, ZNF641, CTAGE1, NCOR1, CRKL, MCL1, RPS6KA5, GIGYF2, ZNF148, GALNT7, CEP350, RNPC3, PPM1B, MPHOSPH8, MPZL1, STK17A, CACUL1, ATP8A1, CUL4B, BICD2, ABHD13, NFAT5, ZNF776, RBM44, BBS10, RUNX2, ALDH9A1, IDS, CDC50A, NOTCH2, LEPR, ARRDC4, UPF2, PPM1D, TGFA, FOXN3, ATG2B, CCDC126, PRDM5, GPR107, TRAPPC8, MTPN, SP3, LSM14A, ZNF638, ZNF518B, EFHC2, RGS18, VCPKMT, PPM1A, RBSN, ZNF106, BRD8, VPS13B, UBR5, PAFAH1B2, SMARCA2, RNF169, TRIM33, SLC36A1, NR2C2, OAT, NSL1, FBXO33, FAF2, EDEM3, ZBTB34, ZNF737, SCN9A, GET1, MPZL3, DDIAS, FAM217B, ZNF182, FAM120A, LTN1, PAN3, TLR1, STK17B, OGT, NUFIP2, SEL1L, KIAA0753, AMY2B, NSD3, APAF1, ROCK1, LXN, DDX6, IREB2, KIDINS220, USP38, BCLAF1, DECR1, SLX4IP, OTULINL, NF1, PHTF1, CLEC9A, IPCEF1, PIK3C3, RFFL, EMSY, LBR, LMBRD1, SYCP2, YIPF4, RO60, GNAQ, RNF38, TTC32, RBM39, SNRNP48, ZMAT1, UBN2, UGGT1, ARMC2, STAG1, TAF1, ST6GALNAC2, FCHO2, SPAST, SENP6, SLC4A5, MYCBP, TGFBR2, PIGB, MPP7
Column: 41590_2019_347_MOESM3_ESM.xlsx-ENSG_IDs-m3_n

Paper: PMC6472965 (part 2 of 12)
